Paper: PMC11273102
Gene lists read by software from the paper's tables and supplementary files (Rummagene). Names were converted to human gene symbols, whatever the organism studied; row order is not kept.

Column: CNS-30-e14873.nxml-TABLE_3-Region
Genes (14): APOC1 ATF6B C2 CEACAM19 CSNK2B ENO3 GP1BA KIF1C LST1 NECTIN2 PSMB9 PVR SCIMP TNXB

Column: CNS-30-e14873-s001.xlsx-Table_S2-Unnamed_7; CNS-30-e14873-s001.xlsx-Table_S2-Unnamed_8
Genes (42): AGER ALOX15 ARRB2 ATF6B BCL3 C17orf107 C2 C4A C4B CAMTA2 CHRNE CLU CXCL16 CYP21A2 DDAH2 EPHX2 GP1BA HLA-DQA1 HLA-DQA2 HLA-DQB2 HLA-DRA HLA-DRB1 INCA1 KIF1C MARK4 MINK1 NECTIN2 NKPD1 NOTCH4 NUP88 PLD2 PSMB9 PVR RABEP1 RNF5 SCIMP SKIC2 SPAG7 TNXB ZFP3 ZMYND15 ZNF232

Column: CNS-30-e14873-s001.xlsx-Table_S3-Unnamed_11
Genes (13): EPHX2 HLA-DMA HLA-DQA1 HLA-DQB1 HLA-DRA HLA-DRB1 HLA-DRB4 LST1 NECTIN2 PPP1R11 PSMB9 RABEP1 SCIMP

Column: CNS-30-e14873-s001.xlsx-Table_S5-Unnamed_12
Genes (17): ARRB2 BAG6 CAMTA2 EPHX2 HLA-DOB HLA-DPA1 HLA-DPB1 HLA-DRA KIF1C MICB MINK1 NECTIN2 PFN1 PLD2 PRRC2A SLC44A4 TSBP1

Column: CNS-30-e14873-s001.xlsx-Table_S6-Unnamed_4
Genes (15): BAG6 BTNL2 C4A HLA-DMA HLA-DMB HLA-DQA1 HLA-DQB1 HLA-DRB1 HLA-DRB5 INCA1 NUP88 SKIC2 TAP2 TSBP1 ZNF232

Column: CNS-30-e14873-s001.xlsx-Table_S6-Unnamed_5
Genes (14): BAG6 C4A HLA-DMA HLA-DMB HLA-DQA1 HLA-DQB1 HLA-DRB1 HLA-DRB5 INCA1 NUP88 SKIC2 TAP2 TSBP1 ZNF232

Column: CNS-30-e14873-s001.xlsx-Table_S7-Unnamed_1; CNS-30-e14873-s001.xlsx-Table_S7-Unnamed_3
Genes (44): AGPAT1 ATF6B ATP6V1G2 BAG6 BCAM BTNL2 C17orf107 C4A C4B CAMTA2 CFB CHRNE CKM CYP21A2 DDAH2 ENO3 EPHX2 GPANK1 HLA-DOB HLA-DQA1 HLA-DQA2 HLA-DQB1 HLA-DQB2 HLA-DRA HLA-DRB1 HLA-DRB5 INCA1 KIF1C MICB MINK1 NECTIN2 NOTCH4 PLD2 PRRT1 PSMB9 SKIC2 SLC25A11 SLC52A1 SPAG7 TAP1 TAP2 USP6 WHR1 ZNF232

Column: CNS-30-e14873-s001.xlsx-Table_S8-Supplementary_Table_8_eQTLs_dataset_in_255_primary_human_microglial_samples_Nat_Genet_2022_54_1_4-17; CNS-30-e14873-s001.xlsx-Table_S8-Unnamed_11; CNS-30-e14873-s001.xlsx-Table_S8-Unnamed_13
Genes (6): C17orf107 HLA-DQA1 HLA-DQA2 HLA-DQB1 HLA-DQB2 HLA-DRB1
